Paper: PMC9464383
Source: Rummagene, which extracts columns of genes from supplementary tables. Genes are given as human symbols even where the study used another organism, and not in the table's order.

Column: 12864_2022_Article_8860.nxml--Gene_name
Caption: phospholipase family. In contrast, in PV6959 we identified three pld genes (pld1, pld2 and pld**3**)  Degree of amino acid similarity between pld and cardiolipin synthase in PV7855 and PV6959PLD1PLD2PLD3PLD4CLS1CLS2
Genes (5): CRLS1, PLD1, PLD2, PLD3, PLD4
